Gene lists read by software from the paper's tables and supplementary files (Rummagene). Names were converted to human gene symbols, whatever the organism studied; row order is not kept.

Genes (6): ZAR1, BMP15, CDK1, GDF9, PCNA, MAPK1
Column: pone.0202654.s003.docx-0-Gene
Caption: for the gene of interest and the external reference gene (Eurofins MWG, Ebersberg, Germany; **S2 Table**)  Primer pairs oocytes.(DOCX)  Click here for additional data file

Genes (7): IL6, UBB, TNF, TNFAIP6, PPARG, PTGS2, PTX3
Column: pone.0202654.s004.docx-0-Localisation; pone.0202654.s002.docx-0-Gene
Caption: influence the distribution of gene expression in the different tissue samples (summarized data in **S3 Table**)  Summary mRNA expression animals.(DOCX)  Click here for additional data file

Paper: PMC6112639
